Paper: PMC13569155
Gene lists read by software from the paper's tables and supplementary files (Rummagene). Names were converted to human gene symbols, whatever the organism studied; row order is not kept.

Column: IEJ-59-2143-s002.docx-0-Gene
Genes (19): LAMA4, EPAS1, BAX, ACVR1, VEGFA, S1PR1, HES1, PLAT, FGF2, F3, EDNRB, STAT1, ID1, HIF1A, ANGPT1, MMP2, MMP3, CXCL12, PDGFRB
